Paper: PMC8957790
Gene lists read by software from the paper's tables and supplementary files (Rummagene). Names were converted to human gene symbols, whatever the organism studied; row order is not kept.

Column: Table_1.xlsx-S2-Table_S2_Summary_of_23_recognized_m6A_and_15_m5C_regulators
Caption: CRC cohorts (GSE39582, GSE17536, GSE38832) and TCGA cohort were obtained for subsequent analysis ( **Table S1**)  Click here for additional data file
Genes (23): ALKBH5, FMR1, FTO, HNRNPA2B1, HNRNPC, IGFBP1, IGFBP2, IGFBP3, LRPPRC, METTL14, METTL16, METTL3, RBM15, RBM15B, RBMX, VIRMA, WTAP, YTHDC1, YTHDC2, YTHDF1, YTHDF2, YTHDF3, ZC3H13

Column: Table_1.xlsx-S2-Unnamed_2
Caption: CRC cohorts (GSE39582, GSE17536, GSE38832) and TCGA cohort were obtained for subsequent analysis ( **Table S1**)  Click here for additional data file
Genes (15): ALYREF, DNMT1, DNMT3A, DNMT3B, NOP2, NSUN2, NSUN3, NSUN4, NSUN5, NSUN6, NSUN7, TET1, TET2, TET3, TRDMT1

Column: Table_1.xlsx-S3-Table_S3_Spearman_correlation_analysis_of_identifying_1524_m6A-_and_1581_m5C-related_lncRNAs
Caption: CRC cohorts (GSE39582, GSE17536, GSE38832) and TCGA cohort were obtained for subsequent analysis ( **Table S1**)  Click here for additional data file
Genes (19): FMR1, FTO, HNRNPA2B1, HNRNPC, IGFBP3, LRPPRC, METTL14, METTL16, METTL3, RBM15, RBMX, VIRMA, WTAP, YTHDC1, YTHDC2, YTHDF1, YTHDF2, YTHDF3, ZC3H13

Column: Table_1.xlsx-S3-Unnamed_6
Caption: CRC cohorts (GSE39582, GSE17536, GSE38832) and TCGA cohort were obtained for subsequent analysis ( **Table S1**)  Click here for additional data file
Genes (10): ALYREF, DNMT3A, DNMT3B, NSUN3, NSUN5, NSUN6, NSUN7, TET1, TET2, TET3
